Paper: PMC6114875
Gene lists read by software from the paper's tables and supplementary files (Rummagene). Names were converted to human gene symbols, whatever the organism studied; row order is not kept.

Column: 12943_2018_875_MOESM5_ESM.xlsx-Table_S4_Tissue_DNA_Mutation-Unnamed_4
Caption: major source of erroneous identification of somatic variants with low to moderate (1 to **5**)  Table S4. Somatic alterations detected in tumor of NSCLC patients. (XLSX 15 kb)
Genes (10): KRAS, PTEN, TP53, STK11, BRAF, MET, EGFR, PIK3CA, NRAS, DDR2

Column: 12943_2018_875_MOESM3_ESM.xlsx-Table_S2_ctDNA_Alterations-Unnamed_3
Caption: after blood collection. Somatic mutations in cfDNA were detected in 7 out of 11 (6**3**)  Table S2. Somatic alterations detected in cfDNA of NSCLC patients. (XLSX 13 kb)
Genes (10): ERBB2, PTEN, TP53, BRAF, EGFR, MAP2K1, PIK3CA, KRAS, DDR2, ALK
